Paper: PMC5423327
Source: Rummagene, which extracts columns of genes from supplementary tables. Genes are given as human symbols even where the study used another organism, and not in the table's order.

Column: main.nxml--Biomarker
Caption: 18-month (P = .0001) time points, but not at 36 months (P = .0096) (**Table 2**)  Cross-sectional comparisons across three clinical classifications namely HC, MCI, and ADMCITPOIL-18FABP3PPYI309SAACRPsVCAMsICAMA2MB2MfVIIAdipoApoJ
Genes (8): A2M, B2M, CRP, FABP3, IL18, MCIDAS, PPY, TPO
